Paper: PMC10135408 (part 3 of 4)
Source: Rummagene, which extracts columns of genes from supplementary tables. Genes are given as human symbols even where the study used another organism, and not in the table's order.

Column: peerj-11-15231-s010.xlsx-DEGs_and_DSGs-Liver-only_DSGs_846
Genes (827): ALDH1A1 PAPOLA USF3 CIART PICALM PIH1D1 ZNF654 CD47 APOA1 HOOK3 SP3 DCTN1 G3BP1 LDHD PHF1 SLC2A9 ARMCX3 SMU1 HSP90B1 RTEL1 NFE2L1 FN1 DNAJC15 RPS11 GPLD1 GAMT DYM PARP3 KDM8 DELE1 ANKRD24 MBD1 ATG4A ZMYM5 PSMC3 WIPI2 NONO GSTZ1 ZSCAN29 MTDH RAI14 MTMR14 RNF123 SLC19A1 ERICH1 ATP8B3 SNX2 PRRC2A SLC25A45 OGA STOX1 MGAT1 CD36 ADAM15 SLC4A2 COL13A1 UBE2E3 MTA1 PIPOX XRN2 CFI RCL1 ENTPD4 PCM1 USP5 ZNRD2 THRAP3 TMEM242 ZXDC TTPAL SFSWAP PXMP2 LSR BRD8 PSMD1 SLC36A4 GCGR MFSD11 ATP9B USP7 ARF3 PRXL2C ASCC2 ALG9 CTNND1 C3 SND1 TMEM50B WDR81 IKBIP PTBP2 GCSH NME6 DNTTIP1 PLA2G3 HNRNPC MRPL1 AFMID CDO1 DNAJC3 PPOX PIGX SEC11C DMAP1 TSPYL2 UGT1A6 ALDH4A1 ADAM9 INTS10 ADPRS PROC UPP2 PRPF38B FGB FGGY DPYD LBP SORD CDK19 UGGT1 NIPSNAP2 LANCL3 DAZAP1 PCBP4 ZFAND3 SEC31A CDC42EP1 ITIH2 UBXN8 AKAP10 LENG8 KLC1 MAOB GALM ACADVL AGPAT2 ABHD5 HYAL1 PLEKHA5 PCYOX1 MVB12A TFG GRID2IP APBA3 CLASRP CLU RCBTB1 NOXO1 DHPS ACY3 ACAD11 TLN2 SHARPIN COMMD2 RABL3 GAS2L1 STEAP3 ABHD4 PRPF39 PROZ ACSL1 NR3C1 ITIH4 SUPT20H ACSL4 EIF4G1 RANBP3 C5 TXNL4A AMBP CLK1 DHRS7 KHNYN XBP1 ATRAID MAPK14 EIF4G3 SLC38A12 PPP6R1 C4BPA AKT3 PFKFB1 SMPD4 KIF1C ZMYND11 NT5E RAB4A BACC1 TSEN34 COLEC11 MCRIP1 RTN4 USP34 CCNL2 EMC10 TBC1D22A OTC RWDD3 JUP NMT2 HYI GCDH AUTS2 GDE1 TESK2 TMEM41B AFTPH IFI27L1 SCARB1 KLHL12 R3HDM2 HNF4A LSM14A JMJD4 PAH LIPA CTBS FAM3C EPHA10 LTBR CHKA GGPS1 BHMT STK11 LGR4 BMERB1 TIGD5 GLS2 NINL SQOR GPBP1 GHR ADAM17 SLC7A2 SUCLG2 SALL1 RBM47 GTF2A2 SIRT3 KNG1 USP25 TF JHY MBIP OSER1 HACE1 TAT SERPINA1 SRSF5 A1CF SWI5 SHFL ECI2 HPD SMAD2 ADK PAXX GNMT PISD CEP63 ULK2 HDAC5 RAB5C EMC2 PLBD1 SPCS1 EIF4A1 CLPX ESRRA RBM12 HERC4 AGXT2 QKI PACSIN3 GC SLC35A1 HLA-DRA RILP PTPRU YWHAQ TARBP1 MAPKAP1 NDUFB6 MRPS18B CYTH2 XPNPEP1 ALB ADCK2 CDC37L1 MME ZCRB1 NSD1 ATP13A3 RIPOR1 DGCR2 STAT1 ASL PKN1 PEX19 PRPF40A MRPS24 CFB ADPGK PITPNM2 PBX3 ALYREF CELF1 MTSS2 FXR1 SEMA4G CXADR TCEA1 NUB1 NDUFS8 NSD3 NMRK1 ACBD4 SEC22A CHCHD3 WTAP ALS2 MACIR DNAJC12 GPCPD1 MTRR UBE2B STK25 LAPTM4A PPARA KLKB1 COPS2 APOOL SLC45A3 SH3BGRL KAT2B KHK G3BP2 NAA35 HNRNPH3 TRIM44 HPGD PRRC2C FAM20B SPART LIPC UBE2V2 MANEA FKBP7 SLC25A32 GK SDHC ATXN10 ANGPTL3 ANAPC16 SLC1A2 TXLNA STT3B CTSF SSR3 ERP44 FADS2 RAD23A NSUN5 AGAP3 TK2 PIGR CDC123 CZIB UBAC2 SETD6 CYP2C18 ALDH1L1 ASS1 AKAP17A ASGR1 FGD6 PROS1 NIT2 OAZ1 MBNL3 SF3B1 EIF4G2 CGREF1 PRPSAP2 SLC31A1 THAP3 SLC12A4 SUMO2 FGFR2 KCMF1 KIN CD74 IDH3G CCNT1 CPNE2 YME1L1 PALB2 ZMPSTE24 SLC67A1 TRPV2 VPS39 PCBP2 CBR1 MAOA IRAK2 MINDY1 CCM2 LGALS9 MPP2 IRF2 ACSM5 MARCHF6 GLI4 YIPF1 RUFY2 HPN F13B AFDN PSMF1 HABP2 ACOX2 ACTR3B LUC7L2 RBM39 PUS3 ABI1 TMEM269 ARG1 STK24 AP3S1 CD302 BTF3L4 TREX2 SAE1 PRELID3A OSBPL5 RNASE4 BNIP3 CAMTA1 HMGXB4 MAN2C1 FGG CCDC91 FETUB NAA60 HRG REN CYB5A MAPK3 BRD9 FOXJ3 HIGD1A ST3GAL4 C6 SLC26A8 BHMT2 CD1D GLUD1 ASGR2 PCNP AGXT PPP1R11 AGTRAP PLAUR UCHL5 TPT1 NUDT22 GSTM1 SLC30A10 TMEM106C ORM1 MRTFA TNFAIP3 SLC38A3 HNRNPM IL11RA KDELR1 FRMD4A CYP1A2 PIP5K1C YPEL1 ARGLU1 ADAMTS13 TSEN54 MAVS DNAJC16 PTPN3 EIF2S3 SLC41A2 RAB23 HSD17B4 TLCD2 ZNRF2 PHAX SCP2 TMEM11 HSD3B7 CPS1 PTBP1 MTHFS IFI27 SNX6 FBXO9 DHX9 SLC41A3 ELP5 PUSL1 RBPMS APOE F2 MAP2K7 FOXRED1 HGFAC DDX24 NFIB C2CD2L NAA20 GAL3ST1 NECAP1 FTH1 DHRS3 DPY19L4 COP1 GSTA2 ZC3H18 MRAS SMOC1 CYRIB RETREG3 IL1RAP SLCO2A1 DENND10 CTSH DPAGT1 CNPY3 DDX46 MS4A6A CHTOP KATNA1 ASPA TDO2 CREBRF NNT DPP3 ZBBX RABGEF1 ITIH3 SEPHS1 CRK ABCC5 CYP1A1 RNF128 ZFAND6 PHKG2 PHF21A PPIP5K2 TXNDC9 TRMO TLE5 ARHGAP45 EIF3E C9 GOLPH3 MAP3K3 TRMT1L SLC5A6 FAM91A1 SLC9B1 LAPTM4B COPS6 ATE1 ATP11A SLC37A4 DGAT2 TENT4B IGSF9 PSMD9 FGFRL1 REEP6 ITGB1BP1 FDPS BCLAF1 ADH4 HAGH TTC19 RALGPS2 PYGO2 ARFIP1 MASP1 ARHGEF18 CRCP OSBPL1A FRG1 CHPT1 ATP11C KLHDC3 VTN SUCLG1 HAL RNF125 CDK16 AHSG MIMS1 ENTPD8 RDH11 STAB2 DHX38 OSBPL10 TMEM62 S100PBP IP6K2 HOOK2 NDRG2 ATF1 TBCEL APOC3 GOLGA2 FGFR3 MFF PCMTD1 LIN54 TRPC4AP CAMTA2 HDGF CNOT6L GNAS SEC11A SYNE1 FGA FMR1 PLXNB1 EMG1 AKAP7 CARD19 RCE1 TNS2 TMEM230 ITGAL UBE2G1 ADH6 SLC17A4 SLC38A4 ARRB2 EDC3 SLC25A48 CRIP3 CERS2 LUC7L3 STAB1 RSL1D1 FAM20C SCAMP1 COL18A1 RNF181 THOC5 ERO1B SLMAP PNP CLK2 NBR1 VAMP7 REX1BD GRAMD4 NXF1 KIAA1191 FBXO31 PLG SLC71A2 CEP57L1 OGDHL CACNB4 YAP1 CP MOCS2 CILK1 GAPVD1 PLEKHH3 LRRC58 PRELID3B CHD9 TRIP12 AUP1 NOP56 GPT NCDN NDST1 PDLIM5 MTRES1 WRNIP1 SMAP1 LDB2 MTTP ZFAND2A TCN2 ZZZ3 BIN1 ATAD1 TAF9 SLCO1A2 CPEB3 NAXD HAAO ECHDC2 F5 C1orf35 DENND5B BSDC1 KYNU ERGIC1 MLF2 SERPINA6 CFH GAS2 AKAP8L ALKBH6 TRIO MIA3 CIITA CRYL1 RNPS1 PIK3AP1 AMY2A CLN8 DCAF11 ZNF215 HPX MFSD2A PPP4R2 CACUL1 SLC30A2 SERPINA5 ZNF106 SLC22A6 FBXW8 SLC29A1 TANC1 ST6GALNAC6 NOSTRIN A2M TOX4 TMEM219 RETREG1 PON2 OSBPL9 RNF130 ARNT TSNAX MLLT10 PANK1 GALNT11 WHR1 UBB RAB10 IFT20 SLC22A9 PINX1 PDK2 TMCO6 STARD10 TCAIM ABCA6 HNRNPDL EXOC1 SLC26A2 PCGF3 ALG13 AASS GPX4 B3GALNT2 TLK2 SLC47A1 LUC7L TC2N RBM26 RBP4 GCH1 DDX6 TRUB2 UGDH ARPC1A CYP4F3 ST6GALNAC2 NET1 RNH1 C8B TMEM135 CADM1 SLC25A15 MASP2 AMDHD1 ARL6IP4 MEMO1 SCMH1 CRYZ FBH1 PAM MPZL1 P4HB UBE2E1 GNE USP19 MIA2 ABCG8 DDX5 CTSC KMO SULT1A1 AMOTL2 FZD3 MARCHF7 UBE2D3 SLC35H1 UBE2H RALY ACOX1 C1RL NFATC1 MISP SFXN1 SPOPL PPM1B CLTCL1 LGALS1 GTF2F1 TPM1 CUX1 RIDA

Column: peerj-11-15231-s010.xlsx-DEGs_and_DSGs-Liver-overlapped_DEGs_and_DSGs
Genes (177): MLXIPL MTG1 TMEM14C TMEM87B SLC39A14 PTPA PNPLA2 ELL2 NDUFA3 SNRNP70 RPL22L1 ATN1 NCOA4 DCXR TXNRD1 NIT1 PPP1R7 MRPL52 ELOF1 PRXL2A TMEM59 PTP4A1 PDCD5 ATP5F1D RPS25 PON1 MRPS14 LRRC8A DAB2 AURKAIP1 RBIS TM2D3 TXNDC17 SEC14L1 TYMP SRRM2 CCDC167 RPS24 SRSF6 HNRNPA3 ABCB4 PTP4A2 AKT2 ACP1 CLK4 SUPT6H SORBS1 PSMA2 IQUB PSMB3 MIER1 FIGNL1 DCP1A NDUFA9 RCN2 TPD52L1 C4A ANKRD17 USE1 CCNYL1 USP54 MTX2 DECR2 PPFIBP1 PARK7 HNMT ETHE1 PRDX5 POR ASPG NR1H4 RBM5 SRSF11 ATP6V0A1 HNRNPA1 ZNF276 NR5A2 CYCS FBP1 ENY2 GGT1 HNRNPA2B1 ANKRD11 TADA2B PLEKHM1 PLD3 FTCD HSF2BP PTBP3 IGF1 RNF126 KYAT1 MIER2 NFIC RPL22 RCN3 NDUFS4 APOC1 VEGFB GPX3 PHYH RPL34 CNIH1 TARBP2 UBR4 SNRPC RPS18 TAF10 FBXW5 ST3GAL1 RGS14 ATXN7 PEMT POLR2I TMEM205 SHBG ZDHHC1 SAT2 COMMD6 GLT1D1 ESD TRAPPC12 WSB1 UQCRH BDH2 RPL12 IL6ST CAMLG RAPGEF2 BCOR DENND1A RPS16 SLC22A5 ANAPC13 IL1RN VPS25 ATP5MC3 SGK2 IL13RA1 RIN3 ASH1L RPL9 COPZ2 NCOR2 NUDT7 GARNL3 FMO4 PSKH1 FASTKD5 BMAL1 PGGHG INSR NCOA6 NCOA2 VCAM1 ZPR1 UBC STX8 MED13L BRD10 NEIL1 MLH3 MRPL13 CLOCK NTAN1 SCLY MRPL11 TEX30 RPL10 ITIH1 KLHL23 NCAPH2 GAREM1 GK5 ILRUN PZP GSTA4

Column: peerj-11-15231-s007.xlsx-Brain-GeneID; peerj-11-15231-s007.xlsx-DSGs_in_each_comparison-Brain
Caption: the liver (2231 and 1027 in the brain and liver, respectively, Table 3 and **Table S7**)  Detailed alternative splicing types and differentially spliced genes (DSGs) identified between males and females in the brain and liver  Click here for additional data file
Genes (2212): ZNF354C TCF20 TTLL1 GMPPA DYRK4 FBF1 NEO1 ERCC3 ACSF3 EPHA5 ACTR3B NCAN PRDM8 SNAP91 SEC61A1 PRKCG HIPK1 KYAT1 PRPSAP1 EFL1 STK11 UNC80 LRFN5 PAFAH1B1 ZNF566 ARL3 PICALM SCN2A EDIL3 CLASP1 SGMS1 APBA1 RAB5C MED6 LRRC56 PLPP4 PXYLP1 FAT1 URB2 RTN4 PHF14 PEG3 NAP1L4 ANKS1B TCEAL9 ZNF606 WDFY3 RUVBL1 RHOA MTRF1L TRPC4 GRIA1 MPZL1 CBLN2 TPP1 PLOD3 PACSIN1 MAPK15 SLC35B3 USP20 NLE1 KCNB1 RAB40C SGCE GRIN3B PSD OPALIN TFR2 PLAA FOXJ3 PRDX5 MAP2 PIP5K1C GIGYF1 GTF2I GSTA4 ATP2B4 IPO4 PSMB1 EMC9 FBXO15 ASS1 CEP120 RELL2 GOLT1B PCNX1 PIGX POC5 PTPRT PPP4R3B NKPD1 SLC12A2 AK4 MAP4K4 MRPS34 PTMS NAXD MYRIP EXOC7 POGLUT1 DAZAP1 RUFY2 DISP2 LRRC74B LMO7 RNF41 KLC2 ADGRB3 UNC5A PEX5L AGAP1 LRRC43 RBM10 AVPI1 SRSF5 JMJD4 VANGL2 DLGAP1 MAPK8IP2 MPEG1 PRELID3B PRXL2C DDX39B JUP IMMT HK1 ATP11C ODR4 LZIC EFCAB7 RAPGEFL1 KLHL11 USP5 MAP4 LZTS1 SPATA7 ARHGAP21 PREPL BACC1 PEX11B HNRNPH1 STX3 MARCHF1 ACTN2 RPS10 KMT2C OSBPL9 RWDD1 PPIB ACADVL SEC11A WNK2 SLC25A10 GRIK4 CHL1 DUS3L ALG11 ICAM5 BRD8 LRRC45 ZPBP ZRANB1 SLTM PXK SYNJ2BP C2CD2L MIEF1 SCAP HERC1 XRCC1 ANKRD46 RPS6KB2 HSPBP1 CAMK2A UCHL5 TIE1 GRIK5 SDF4 TRMO TCN2 GDAP1L1 COL7A1 LRRC8B MAPK3 HP1BP3 DRC4 RNF38 PCNX2 COASY KLHL32 AHSA1 TNPO1 CALCOCO2 CCNT1 CENATAC FLOT2 CADPS CHKB GPRASP3 SLC5A6 HNRNPK DMXL1 PPP4R4 RBFOX3 SVOP TMEM255A UNC79 SAMD12 UVSSA PTDSS2 SFXN5 ZNRD2 PIP5K1A REEP6 PDIA6 TMEM141 DAPK1 P4HTM RBM26 SLC4A3 AMY2A NCOA3 YTHDF3 FAHD2A GALNT17 UBAP2L MAP2K7 ADGRL2 ST3GAL1 EML5 DCTN3 VCP RBM12 PI4KB PCYOX1 MPRIP PLXNC1 GTF2H3 KLC1 SBF2 CSRP1 CLCC1 IQCB1 ATP2B2 EGLN2 ALDH3B1 RPL38 RIPK1 PAK5 SLC6A9 TMEM17 RCAN3 PDILT AGAP3 DNAJC6 BCL2L11 ZSCAN4 FAM107A MMD2 CAMK2D SS18 METTL25 TEX264 TRIM46 PITPNM1 ASTN1 ADCY8 RAB3D ZNF638 KIF22 SSR1 ARHGAP26 IFI27 SIPA1 ADGRL3 ACTN4 EXOSC7 HSF4 MPPE1 CHPT1 GDPD5 SSBP2 GABBR2 LIFR PCED1A ZFP90 NAE1 MPP2 DUSP22 HYCC2 ZZEF1 PEX14 HM13 RABEP1 SEMA6D MICU3 MICAL2 ZNF655 TSNAXIP1 SPTBN4 SMARCA4 ARMC1 ARHGEF12 ITPKC CRAMP1 UBE2E2 MRPL35 ADGRB2 CAMK1 TSR2 SRSF2 ZBTB18 CHKA PIGF PDE1C KAT6A XPO6 ADAP1 TOR1B AP2M1 PRRT3 RPUSD4 ATP8A1 ATP10A DENND10 RBPJ CCDC184 BLOC1S6 LDAH ELAPOR1 RPS25 NFATC4 MXRA7 BEND6 KIF5A RASIP1 SETD6 PLK5 STXBP1 TSSC4 STX16 ARHGAP5 SLC44A1 PSAP RAB36 CPNE6 CA11 ADAM22 SNCAIP ECI2 ZNF276 SUPT20H FBRSL1 PPFIA1 TCEA1 RABL2A PDZRN3 GTF3C4 PIGU DNAJB14 SNTB2 RTN2 PPP1R8 BCCIP PHF20 WASHC3 NOL4 CRTC1 ZNF106 DPH1 MAPT RALGAPB STOX1 GPAT4 ERC2 RPS18 HSDL1 WIZ NANS DCXR RAB21 MBNL2 MSANTD2 HNRNPH3 MEF2D VPS26C TAP2 COQ8B OCIAD1 PAN2 CD46 NPRL2 TMEM67 LYRM7 CASP3 SPARCL1 FRMD6 MYT1 CRACDL CARMIL1 TRAPPC4 EDC4 SPAG9 ADARB1 ZNF827 CORO2B NEK8 SHF CCM2 TP53INP2 FHL1 MGAT5 PHF21A CACNA2D1 NALCN PPP1R3F DDR1 FHAD1 PPFIA4 RALGAPA1 TFDP2 REPS1 POP5 VEGFB B4GALNT4 LSM14A EPB41L3 ERICH1 TMEM145 HPS3 PHC2 TNKS2 UHRF2 WDR59 ELMO2 PAK3 DENND6B RHBDF1 WDTC1 FLNB MBD3 ARVCF PKD2L1 RIC1 PPFIBP1 RBBP8 ABLIM1 NRCAM HASPIN DHDDS STAMBP PTK2 AFTPH GLMN LPCAT4 MTX3 OGDHL CNOT2 KAT2B SLC6A7 SNX25 DCAF11 MYADM ANKRD10 SLC8A2 GNB1 RASGEF1A NIPSNAP2 CAPRIN2 TMEM208 HSPA4L POLR2F SORL1 ACP1 ANKMY1 MTMR1 MYO18A PRKAR1B STXBP5 ARHGEF7 CZIB YIPF1 SLC35A1 PRPF18 PALS1 SLC4A7 BNIP1 IQSEC1 SUSD4 WARS1 MYT1L AFF2 EVI5 CAMK4 NFASC CEP170 COA7 OPLAH ARL6IP4 TIAM1 SPAG16 RALGDS UNC45B PTPRS RNF130 TMEM120B SGIP1 CLIP3 DIO2 RAB18 GPS1 PRKCZ MLH1 CHST1 HNRNPAB BLTP3B DCDC2B GLRA2 GSTM1 SBF1 TTR SMAD2 PTPN13 RBM15 ABLIM3 MDGA2 CIZ1 MINDY3 ZDHHC1 ATP6V1B2 IDH3B GRAMD1B SMARCD3 SLIT2 CNBP HTRA2 DGAT1 AGA TMEM8B FUBP3 IARS1 TMEM63C SGK1 GRIK1 UFD1 RCN2 CRHR1 PSMB3 ST18 PHKG2 KLHL28 ST6GALNAC6 RNFT1 TMEM63B YWHAZ EIF4A1 YME1L1 TALDO1 TMEM183A STIMATE UBA52 MRPS5 RIC8B PAPOLA FUZ ETV1 HYOU1 QPCT CNIH1 CEP170B BCL9L TM2D1 PLPPR5 UBXN11 UST DGKG TFDP1 CYRIB SP3 AARSD1 RPS6KA4 FBXO6 MAD2L2 ARHGEF10 PDXK SLC37A1 BRINP1 PTPRD UBN1 GIPC2 APC MLF1 AMZ2 NCDN JOSD1 RFK MAP1A ACAA1 HES4 CBX7 ROCK1 DNAJC16 NCALD TAF1C SUOX ARHGAP39 TLE3 OXR1 NR3C1 PCLO HIGD1A CCDC25 RBFOX1 ANO5 ATP6V1C1 IRAK1 SLC39A10 FGD6 KCNJ6 GPR158 PFDN1 ELFN2 FAM3C DMAP1 CD81 CIT SGSM1 RYR1 TPM2 MYH10 PRKCB WASF3 SEC24C KCNMA1 FBXL6 ZKSCAN5 TSC2 NRGN KLHL3 BMAL1 INPP4B APBB1 ZNF593 SUPT5H ZNF23 KDM8 TTC39B PRDM2 B4GALT6 MED10 IFTAP SCAMP1 RPS4X FDPS RUSF1 CCNL2 RHBDD1 CNTRL AURKAIP1 ATP2B1 XPOT ARMC8 EIF4B RASGEF1C ZDHHC3 TMEM80 DBX2 CPSF6 SRGAP2 PAMR1 SPATA9 OPRL1 IMMP2L EPHB3 ABCG4 FSTL4 KIN UBR3 KIDINS220 NUDT3 NTRK3 LMO4 EIF5A HUWE1 ZFAND4 RANBP3 PRKCSH FOXN2 TTC13 SRC SNX3 NDUFAF6 GRM5 ZBED6 KCND3 ST3GAL3 MED13 DOCK6 MCFD2 ZNF532 ZNF385A MED27 STXBP5L CASTOR2 REX1BD APP NDUFV3 MTMR3 ATP1B3 PDE4DIP FMNL2 NXPE3 AKT2 CHRND ICE2 ACAP2 MAST3 ITIH3 MFF GABBR1 USP34 ACHE PRXL2A DIP2B PTPRN2 COMMD7 NKAIN2 CDC42BPA PPP1R7 DRP2 ADPGK RNF146 CXADR CEP126 RCE1 SV2B RSRP1 CACNB4 MTG1 PLPPR2 SYNM PCGF3 PCBP4 TPCN2 ZMIZ2 FGF1 MMS19 PHRF1 DDX17 HOOK2 ZNF213 ZNF664 DDR2 ARMC5 ATRAID ZNF706 TNRC6B ATXN7 KATNAL1 CHD6 ZNF280D ADCY2 MADD TP53I11 TM2D3 GOLGA5 MSRA FAM185A OSBPL8 HLF BEND5 MFN1 TDP2 SH2D3A SLC24A2 UBE2Z SPARC FBXL16 WDR47 DYRK1A FOXRED1 FYRD1 NBN FTO SHISA5 TMEM59 ATXN2 SARNP SPACA6 SNRPN CGNL1 JAKMIP2 NEDD4L RAP1GAP SHTN1 UNC13B RPH3A KLC4 DDX49 ELOF1 CLPB PHF12 CFAP100 DNMT3A MON2 SNCA SMG6 ZNF484 RASSF4 NFIB HIPK2 PCM1 OSBPL1A BRPF3 FNBP1 ZDHHC20 COPS8 INPP5J GRINA COG1 RAB2A FAM20B DDHD1 ITGA2B RTN3 HDAC3 INTS8 AMPH CHMP3 DNER CCDC9B TCF7L2 RBM45 ETHE1 SEPTIN5 RCN3 RBBP6 DIXDC1 PPP2R2B CBS GATD1 PCMTD1 TAX1BP1 AUTS2 TRIM39 SLC10A5 DAG1 TMEM214 UBC ABI1 IGSF21 PLCB1 SLCO1A2 TPM3 SLMAP DZIP3 ARHGEF11 CLIP2 LRP1 GOLM2 ATF6B CAMK2B DLG1 MTCL1 RIMS3 CNPY2 SH3GLB2 NRBP2 CIAO2B SPCS1 ARPC1A KLHDC3 FAM53A TUBB4A SLC45A2 MAG ANKRD13B EPS15 KCNA3 FAIM PPCDC MEIS3 CYRIA ALG9 CTU1 MOBP MED12 CERS4 FLAD1 SIK3 ATXN1L CRY1 GINS1 PPP1R1B RNF13 CALB2 VWC2L PIAS4 MORC4 TMEM132D ZSWIM3 MEGF10 WDR7 DAB1 RALYL PUS7 NOP56 HYLS1 SOCS2 NTM SFI1 SENP7 DLG5 P4HA3 LUC7L3 SDCCAG8 COBLL1 UMPS NTNG1 DPP6 SYS1 PAXX PPP2R3A SORBS1 CLK2 ARRDC2 UTP15 TMEM62 HNRNPA1 APBB2 PIP4P1 ZNF789 GRK5 RBBP7 PYM1 DBN1 SYVN1 COL27A1 HDAC11 VEGFA MGAT4A TTC7B PSMA2 MICU1 INF2 FNBP1L DLG4 ABCC8 FMR1 IL11RA MAP4K3 FKBP7 FNBP4 SRPK2 SAE1 NT5C2 SENP2 PSMF1 ANO4 DLG2 ATAT1 NELFB PACSIN3 HEPACAM KCNT2 SLC22A17 PEAK1 AOC2 PRR5L TPP2 GALNT11 MSH3 NYAP1 EXOC2 SLC66A1 UROD SORD PFKM ACCS PIAS2 APLP1 PALM2AKAP2 PPFIA3 TSPAN7 KIFC2 MYO9B FBXO7 SHANK1 CYCS TMEM25 ANKRD52 SDHC WDR19 CTBP2 PRRC2A COL9A2 THRA AP3S2 FANCL RTN4IP1 CELF5 EHBP1 ORC3 ZZZ3 PPP1R3D ZNF19 XRCC5 OSBPL11 ALS2 TCERG1L DDHD2 ATP13A2 DSCAML1 SRSF11 SLC27A5 SH3BP5L MBD1 POLR2E ARHGAP33 TXNL4A PHF6 MTA1 MTDH ZNF165 RNF126 STN1 DNM1 MTA3 SAT2 ZFAND2A PTGIS GNAI2 WASF1 TSC22D4 SLC6A6 TESK2 AHDC1 TSEN34 TIMP4 FAM162A ZNF283 NDST3 CMAS SLC19A2 QTRT1 PPIL6 UBA1 MRPL4 CIC TREX2 RPL22L1 PTGDS SRRM2 CHTOP RTTN TMEM50B CCNT2 MRAS TTBK2 RFC3 DPY19L4 HDAC4 TRIM68 GRM1 ABCA7 MLF2 POLRMT SEPTIN9 IQSEC3 MAPRE2 GNB1L RGL1 MORC2 PACC1 GRM8 CA3 ELP1 TBCE KCNN2 TTYH1 ANKRD13C STAMBPL1 PPP6R1 CPNE2 KANK2 RBBP5 PUS3 ZNF2 NCOA1 NAT9 PARD3 TRAM1 NADK SH3KBP1 DUS1L FAM135A KCNIP2 BEAN1 PHKB PLAAT3 EPHA10 MAP2K4 AMPD2 ZNF180 PTCH1 SUMO2 SCG5 SLC2A11 TSC22D1 SUPT6H BTF3L4 NUDT14 EIF4G3 PHF20L1 ALDH6A1 SS18L1 C1orf35 TUSC3 GMPPB RHEB ANKH SCAI GNAS ALDH5A1 AOPEP SWI5 LASP1 RPS2 LSR FAM13C YKT6 DCAF8 GPR37L1 WASHC5 BORCS8 TASOR2 RBM18 SNAPC1 NFXL1 ZMYM3 CNTN2 PABPN1 PCBD2 TENM1 MFSD6 EIF4G1 AKAP8L TAF9 PRP4K MAPK8IP3 TMEM175 ERMP1 SLC41A3 CACNA1B BCAR1 KDM1A PPP1R12C NDST4 SLC25A36 IQGAP1 BACE1 CEP164 MAP1S DNAJC12 UGP2 PPP1R11 SRSF10 DTYMK FBXO25 LAMP5 PPP6R3 KCTD20 RCOR3 NT5M IDH3G ANKRD12 HDAC5 SH2D5 MTMR2 PCNP KLHL36 CTIF MINK1 LRRFIP1 CLK4 RBM24 MZT2B ADSS1 AKAP11 PLPPR1 GMFG BLTP2 PTPA KCNK10 OSBPL5 LARGE1 TMEM259 PGGT1B PBX3 UBL3 RIMKLB HNRNPC MICAL3 MACROD1 SAMD8 PPP1R13L EIF4A2 DCAF15 PORCN VAC14 VSIG8 TYW5 BET1 FXYD6 ATP2B3 TRMT9B FCHO1 MBD4 SLITRK2 SYT16 TIAM2 ANXA6 UBE2D3 AKT3 FN3K VPS50 MCTP1 FANCE RIMS1 BOD1 RNPS1 INCENP CCNL1 PAN3 MATN2 RASGRF2 SALL1 ANKRD44 GPX8 FAXC AP1S2 GRM4 TANC2 RPL34 ATPSCKMT DTX1 RWDD3 EIF2S3 CCT8 FBH1 PLEKHH1 PHF3 CUTA UBB SULF1 B3GALT1 CORO6 AGO1 LYNX1 LRRC40 HNRNPLL NUP210 KIFC3 UBE2Q2 ERMARD SPICE1 PHF21B RAB15 STK25 WDR17 CLTC MKRN1 MAP3K12 BCAS1 FYN EPHX1 PIGT TUT1 CYFIP2 PTCH2 DPM2 ITSN1 CAMTA1 DGCR2 PPP2R5C CRELD1 SYNJ1 NCKAP1 PLPPR3 GRIPAP1 HMGXB3 NAV3 SPPL2B RNF112 SCN1A TMEM158 BCAT1 HS3ST4 MTMR4 INTS10 XIAP WDR93 ARHGEF10L ADGRF5 TFAP4 TNNT1 COL23A1 GMDS ITGB8 TBC1D14 METAP1D XPO4 AP3S1 PPP3CB BEGAIN PHC3 PDZD11 EPB41L1 ILK RPP30 FAM174B PC TRAK1 TSPAN11 SMC6 CHD7 RAP1GAP2 AFAP1 FHOD3 ASH1L MOCS2 USP11 KLK8 STX18 ABITRAM SEH1L DVL1 PTGES2 CX3CL1 SORBS2 ZNF142 PODN EXOC1 KIF1A FASTK CCDC85A FAM135B BRD4 RERE THAP3 NCOA6 FDX1 EPB41L2 NIT2 KARS1 SLC19A1 LCOR WAC SMIM14 TMEM41A PLS1 GALE TMBIM1 KMT5B TRA2A RAB26 CUX1 TIRAP ZNF805 ATF1 VRK3 ILRUN SUN1 NREP CNEP1R1 ACAP3 CDYL2 JADE2 CHN1 BIN1 ITPA JAKMIP3 ACSL6 ZFAND2B NR4A2 NXF1 SLC25A39 TMEM229B KCNIP4 CCDC88A COMMD2 MYH14 CDC42SE2 SYT5 ATRX CADM1 PPOX PLD3 ZNF548 VEZT PPP6R2 TDRKH VWA7 AP1B1 TMEM39B CHD2 PTBP2 ADORA1 ALKBH6 DOK4 PROCA1 HDLBP DTNA CPSF4 PJA2 AJAP1 ZNHIT3 HCFC1 BOP1 DPCD IFI27L1 CCDC82 PRPF39 KMT5C PSMB7 GDI1 CPEB3 CPEB1 AKAP9 NECAB1 TIPIN NDUFS6 BTRC BAK1 RABGEF1 GRM7 ZNF467 PRPF40B GALNT12 MAPK10 SLC44A2 RNASEH2B USP15 FAM193B E2F4 ZNF513 ZNF33A ACD HIKESHI NRXN2 CP TMEM68 GRAMD4 NNT KNDC1 GOLGA2 ZNF34 L1CAM ATN1 PUM2 HMGN3 HMBS SNAP25 NARS1 CHTF8 JMJD1C MKNK1 PFKL TMEM129 ATG2B RNF216 MLLT10 ATAD1 NDRG2 RANBP9 SLC35H1 HERC3 NACC2 MED14 SUPT7L RHOBTB2 DCTN1 JAM2 CACNA1G VDAC1 NDUFAF4 ST8SIA3 ARIH1 TSPOAP1 AUH CHAF1B BRD1 RBSN ILDR2 ASTN2 CRIM1 DNPEP CTNND2 ERI3 GPR137C EXT2 FBXO44 DHX9 PHC1 ITPR1 CYTH3 CAB39L LENG8 AFDN LAS1L GLG1 MGLL SMAD5 NFIX ENAH TLE5 PPP2R1B PTPRA PPFIBP2 LRRC8A MRPL52 ZNF132 UBTF PIGL TYW3 GMCL1 RNF181 VIPR1 ARL2BP ALDH4A1 USP54 UBE2H ACSBG1 SH3GL2 FAR1 OSER1 PRPF38B KHDRBS3 SHROOM1 SYT1 SSH3 PBX1 CLVS1 BMP1 PHF1 WRNIP1 WTAP DENR NR1D2 TUBA8 SNX2 SLC25A48 PTPN9 ZMYND11 GRIA2 PISD UBAC2 NRXN3 PAM SLC10A3 AMFR SFSWAP RABGAP1 PDE6B ANLN ZNF512B ELMO1 ERAL1 KDSR DELE1 SNX14 BTBD3 SKIC2 CARD19 RELT CELF1 PEX6 CUL1 GLUL DLGAP4 GPD2 SAFB2 ANAPC5 TCEAL3 LCMT1 ATP5PD RBM39 ARFIP2 DPAGT1 OGT ADCK5 SHANK3 TAC1 TPT1 FNTA PKP4 ABHD10 GAS7 PLXNB1 RHBDD3 MBNL1 MLLT6 MRPS18A LRP12 NOLC1 COX20 FRRS1L SHISA6 MAPK11 BBS12 SLC25A40 RTN1 ERBIN COMMD3 MYO1B TUB CDH9 TTC23 GPR155 PTPRK ARL6IP5 FEZ1 ZER1 NEDD4 DNAJB5 MED23 POLR2I IKZF5 SNRNP70 TARBP1 BMERB1 CA9 R3HDM4 MBIP WRAP53 ZRSR2 CHCHD7 CMIP GGPS1 BPTF CUL4A NTAQ1 ABHD5 PANK2 PIP4K2A BCL2L13 SPRED2 PLEKHM2 NTRK2 UBE2T TEX22 TMEM108 ZNF639 PKM TMEM18 SF3B1 MRPL23 PUS7L ACAD9 NCAM1 TRRAP KCTD1 KCNN1 IQUB SERINC5 AIG1 ZBTB49 SH3BP5 AIP FOXP1 DPF2 ARRB2 CTBP1 PPIP5K1 LSM1 MARK2 MFSD12 DEDD2 RPL19 SLC4A4 DMD FAM168B GTF2E1 PAIP1 PLCB4 ZDHHC16 SPHKAP KRAS PPHLN1 MSH6 NTHL1 AP3D1 DPP3 ATXN7L2 VAMP4 USP16 MAST4 ILF3 SGTA ATP6V1H TMOD1 ULK3 FRMD5 DRAP1 TRB GRK4 CREBRF LDHD BAG6 RMDN1 PATJ NEIL2 TIGD5 DNAJA3 ZC3H7A LANCL2 NOC2L FDXR SLC39A9 ZUP1 SPNS2 PRICKLE4 EPS8 CELF2 ZFYVE16 PRKACB COX10 LOXL1 CKB TRIM9 OSBPL2 MARK3 ST3GAL4 FHIP2B SIRT2 PKIA APEH TXLNA ANKRD13D DMTF1 LINGO1 GYG2 FAXDC2 RAB31 MIEN1 ZDHHC9 HTR4 CDIP1 TRIM13 SOCS7 NDRG4 PCBP2 CAPN10 EPHB6 NRXN1 COPS7B DCAF5 PRSS16 CRCP SEC31B STRN SUV39H2 MEAF6 FBXO38 LUC7L GRIA3 USP31 STX8 SAXO2 TMEM59L MLX ZNF512 PIH1D1 SCLY CLU ABCC5 DYNC2LI1 PSME3IP1 USP6NL NLGN3 CELF4 TFG CACNA2D2 KIRREL3 PPP1R9B ATP6V0B SPTSSB LCN6 SNX15 PPP2CB DOCK3 DPF1 REEP2 RBAK ARHGAP12 SORBS3 HNRNPDL BBX NSMF TSNARE1 RTCA RBM11 DHPS STPG1 FADS1 CHD3 MDM2 SYT7 SMOX SAMTOR DAGLA TTC3 POLR1F ZNF782 FBXL2 METTL14 MCF2L STK32A OGA CHCHD3 TBC1D4 SCUBE1 FBXO41 NDFIP1 REPS2 RUNX2 LSM14B ANKRD6 PLD2 FASN TTC16 SHARPIN TRUB2 CTU2 SLC39A3 SH3PXD2A CCDC93 SPAST MIER2 ISM2 KCNT1 UGDH HGH1 SLC38A7 TNK2 FCGR1A FBXL3 NUDT22 DNAJC7 SERINC1 MVB12B PRMT8 CAMTA2 OARD1 TOP2B SRCIN1 CNNM1 POLR1H TSTD3P GPT PARP6 GRID1 PLP1 RIDA COPS7A ABCA3 IZUMO4 CDH10 MYCBP2 IMPDH2 ABRACL CCP110 CANX KMT2E AP1AR OPHN1 TCTN1 EIF3H COQ6 PCYT1B NPDC1 RETREG3 ELP5 TGFBR1 GARNL3 ANKHD1 CD47 MARCHF7 ARL2 KLHDC4 GTPBP3 TSLIG3C MPHOSPH6 ACOT4 ADGRL1 LRRFIP2 SLC17A7 PLEKHA5 PCNX4 FAAH NDUFB6 PRR29 MBP SAMD4B COMMD5 GABRA3 PIGK SUMF2 PLEC MAN2C1 GMPR FKBP1A LIN54 NSMCE2 UBE2V2 ARMCX4 SYNE1 ATF6 ATP6V1D ZMYM5 AMDHD2 TMEM14C LZTR1 SEPTIN3 ANK3 GGCX EOLA1 PPP1R12A HNRNPD TMCO6 ARFGAP1 DCLK2 TCERG1 HACD2 DRC8 CDAN1 TAF1B WDR13 MTRR QKI HSD3B7 MFSD11 DENND1A SIRT5 FGFR2 TRAPPC11 ATP5ME NCSTN GFRA2 PSIP1 TMEM94 TTC14 PGS1 FAM117A CABIN1 ZMIZ1 GPM6A CEP295 RIMS2 TARS2 PLOD1 FRMPD3 ANKRD23 CDR2 TLK2 ADNP PSMG1 VPS13A MEIS2 TRIP12 ARPP21 RSAD1 USP19 GABRA6 MMP16 PAPSS1 GSK3B GCFC2 APC2 ENTREP2 ANK2 RPS8 PPP1R9A EPHB1 NKTR ST3GAL5 MED1 SLC13A3 HFE SH2B1 HIF3A UNC5D MTSS2 PLPPR4 STK32C PNPO FAM168A ZNF335 SLC8A3 EMG1 ZNF575 SLC24A4 ARID1B TRNT1 PNP MTG2 EIPR1 CACFD1 EHMT2 EIF3C CDK20 MLLT1 ATP9A GPAT3 PCDHGC4 CALY GIMAP8 SLC22A5 ERICH2 CAMK1G MMP24 MRPL54 PRMT7 SPOCK3 RAPGEF5 LY6E DUSP23 SH2D6 MAP2K5 DNM1L MLIP ZMPSTE24 APBB3 CDK19 ELP3 PPP6C KLHL18 SLCO3A1 CSRNP2 OSBPL6 FSTL5 GFRA1 EIF4H SUGP2 ELAVL4 OPA1 LY6H SSBP4 FBXW11 REEP5 SCMH1 NIN DOP1A CLCN2 RBFOX2 SEZ6 BSDC1 SCARB1 ACOX1 DROSHA GRIN1 CAPN15 STIM1 CLK1 DMWD DKK3 ZNF410 LIN7A NELFCD LDB1 PARK7 MC1R IFT20 EXOC6B RICTOR CITED1 MYO3A HNRNPM GABRG2 GLYR1 HNRNPA2B1 ZC3H7B KLHDC10 EIF3L DUS2 TBL1XR1 KDM4A NDUFA11 LGALS1 SLC24A3 RMDN3 RNLS MPPED2 RAP1GDS1 LDB2 CTNNA2 RALY RBMS3 TOX4 MSL1 TRIM3 RGL2 DDX46 GRIN2A OCEL1 STAG2 ARHGEF40 ARMCX5 GDPD1 MISP CEP95 EML3 TENM2 HPCA WIPF3 PKIG NELL1 NIT1 DAPK3 ABI2 CCNI NEK1 SPIN1 PXN ELF2 PDP1 FSD1L GAREM1 SH3BGRL UBE2G1 PGM3 PDK2 LGALS8 HYAL1 CASK WSCD1 PHLDB1 CDK5 RNF123 SHISA7 TBC1D1 GTF2A2 MAPKAP1 TP53BP1 PLEKHA6 SPSB3 ST8SIA5 TRIT1 NUMB CYB5A FLOT1 EEFSEC SPRYD3 FADS2 ERCC8 PARP11 ZC3H13 PUF60 GLT1D1 NFIC UBE2W IL16 PPP1R1A RGS3 RBCK1 MRPL48 FRMPD1 WHR1 PATL1 ADAM17 RGS7 AJM1 AP1G2 OBSL1 UNC13A EMSY SLC4A10 SLC35F5 RPE65 ARFRP1 GUK1 RIPOR1 WDR27 LRRC7 ATR KIF21A MIB2 CDPF1 CYP46A1 PTCD2 TMEM121 SCD5 EPC2 CD63 RHOT2 SLC1A2 CACNA2D3 B4GALNT1 PQBP1 ITGB2 PLPP1 NLRX1 AGFG1 AZIN2 NCAPH2 GSG1L GABRA2 PIP4K2B CREG1 COPE R3HDM2 SCAPER

Column: peerj-11-15231-s007.xlsx-Liver-GeneID; peerj-11-15231-s007.xlsx-DSGs_in_each_comparison-Liver
Genes (1004): WTAP F13B C6 PPP1R7 GPX4 STK24 MBIP THOC5 MAP2K7 CNIH1 FBXW5 TPD52L1 NFATC1 EIF2S3 NR5A2 FGFR3 UBB GARNL3 GPBP1 APOE ACTR3B RETREG3 PTBP2 CTSC TMEM242 SMPD4 SLC38A12 SEC22A PON2 VCAM1 ADAM15 DNTTIP1 CDO1 MLXIPL SRRM2 FAM91A1 CCNYL1 RPS25 PSMD1 CNOT6L AFMID CHTOP IQUB PSMB3 NME6 FRG1 ALG9 TRIM44 COMMD2 AASS MARCHF6 TTC19 ACSL4 DHRS3 MPP2 MGAT1 COP1 SLC25A48 CD1D SULT1A1 ZNRD2 PUS3 HAAO RNF130 PLBD1 PRXL2C ABCB4 PKN1 TLK2 SLC67A1 GDE1 BTF3L4 AKT3 IL1RN TMEM87B AGAP3 TRMO LGR4 BMAL1 IFI27L1 GOLPH3 RBM5 NECAP1 SLC22A5 SLCO1A2 ANAPC16 UCHL5 ZDHHC1 SLC19A1 ITGB1BP1 PSMC3 MBD1 REN RNASE4 SLC22A6 DPY19L4 NMRK1 FN1 ASGR1 SCP2 TK2 ARMCX3 PHYH GCGR KMO ASH1L ASL ZBBX PHF1 AURKAIP1 ERGIC1 ATXN7 TMEM219 POR KDELR1 RCN2 GNAS ERICH1 F5 AKAP7 KLHDC3 RAPGEF2 SND1 SPART G3BP2 MS4A6A RIDA ADAM9 CDK16 PACSIN3 DDX5 MTRR PARP3 ACBD4 UPP2 ZNF276 NCAPH2 RAB23 TSEN54 ARNT SEMA4G HMGXB4 MFSD11 SAE1 LDHD RNF181 MCRIP1 CHPT1 LIN54 RPS16 TCN2 QKI LANCL3 ADK SLC12A4 IFI27 KLKB1 TLN2 FADS2 ESRRA MAVS ALDH4A1 DNAJC15 TANC1 UBXN8 CIITA SLC22A9 USP25 SLC4A2 RIN3 CLTCL1 FGGY FASTKD5 ADCK2 KIAA1191 WDR81 GPLD1 ADH6 MINDY1 HNRNPH3 NXF1 NCOR2 RTEL1 MISP ST3GAL4 DENND5B RGS14 ATP8B3 DELE1 MPZL1 LTBR APBA3 MRTFA DYM PAH ATP11A RCN3 PPP1R11 RCBTB1 RCL1 ATRAID MRPL11 KYNU FGB LENG8 MRPL1 SEC11C PHAX CLK2 HIGD1A OTC COMMD6 PLAUR NR1H4 RPS11 NSD3 CFH ZMYND11 RNPS1 AUTS2 EMG1 AMY2A UBAC2 SLC29A1 PRPF40A CLK4 POLR2I PRDX5 PON1 APOC1 PGGHG HPX PDCD5 SORBS1 ATP6V0A1 PPM1B P4HB HNMT INSR HDGF F2 SLCO2A1 ECHDC2 RBIS PRRC2C FTCD SCAMP1 ACP1 SERPINA6 HYAL1 MME TMEM205 GRID2IP PPOX NDST1 OSBPL10 NSD1 NT5E ZCRB1 FBXO9 PRXL2A MTDH KIF1C NDUFS4 DHX38 DDX24 CTSF C1RL G3BP1 SLC25A45 FMO4 USP19 ACY3 STK25 RPL22L1 PTPA ARG1 MASP2 DHX9 AUP1 TMEM50B SERPINA1 NIT1 PRRC2A RBPMS EMC10 TXNDC9 CCDC167 SCMH1 CHCHD3 C8B TAT HNRNPA2B1 NFIB VPS39 FDPS IGF1 ZNRF2 PALB2 TARBP1 ACADVL SHFL ZFAND3 ATP13A3 ZNF215 NFIC NAA35 DPYD SUCLG2 HDAC5 TIGD5 GLI4 ZSCAN29 VAMP7 MRPL13 SRSF5 CDC123 MAP3K3 ILRUN BDH2 C3 CTBS FRMD4A OSBPL9 LSR SLC7A2 NCOA4 ABI1 CYP1A1 AMBP CYCS RBM39 MRPS18B FOXRED1 CRYL1 GAS2L1 MIA2 PTBP3 CLPX MANEA FZD3 CYRIB SMOC1 PAXX PIP5K1C HNF4A TXNRD1 A1CF PPP6R1 CCNL2 SLC71A2 CD302 NCOA2 THAP3 GLT1D1 GSTZ1 TBC1D22A ALB ANKRD24 STT3B SPOPL SRSF6 TSEN34 KLHL23 GTF2A2 CTSH ITIH4 MIMS1 GOLGA2 GAS2 SLC26A2 PINX1 PSMF1 UBE2H CARD19 CLK1 DGAT2 SLC30A2 PCGF3 PPFIBP1 PAPOLA PTP4A2 SF3B1 GAPVD1 RPL12 YWHAQ MLH3 LUC7L HGFAC ADH4 RPL10 TPT1 HNRNPM KHK COLEC11 MAPK3 SORD AKT2 SLC31A1 ACOX1 NAA60 GK5 PCBP2 ST6GALNAC6 ERP44 SEC31A MFSD2A SEC11A MRPS14 PHKG2 MTX2 PRELID3A HERC4 PNP PROC YME1L1 TRAPPC12 RWDD3 ZFAND6 PRPSAP2 EIF4G1 DNAJC16 CERS2 FTH1 RETREG1 CD36 AMOTL2 PEMT NCDN MIER2 MTMR14 UGGT1 HRG LGALS9 GCDH ENTPD4 STK11 ABCC5 LBP PLG FBXW8 ITIH2 TNS2 NMT2 LUC7L3 RUFY2 SLC26A8 NIT2 KHNYN NET1 NR3C1 ASPA PCMTD1 SCARB1 TADA2B ITGAL MAPK14 GLS2 SDHC SFSWAP CYP2C18 PROZ PLEKHM1 RPL9 UGDH VPS25 CDK19 SFXN1 ZFAND2A GGT1 NINL NOXO1 SLC17A4 ELOF1 AKAP8L STARD10 PSKH1 RBM26 GC SCLY RABL3 CDC37L1 AKAP10 CP TENT4B CLU HNRNPC TXNL4A APOA1 HABP2 CHD9 PCYOX1 CIART JUP DAZAP1 FOXJ3 ALKBH6 CCDC91 STAT1 HNRNPDL GALM ALDH1L1 ANKRD17 TREX2 HSP90B1 NCOA6 TMEM59 DHPS LUC7L2 SLC25A32 UBE2D3 NDRG2 ATXN10 HPD OGA GPX3 RAI14 LSM14A CAMTA1 ZC3H18 AP3S1 NDUFS8 ATP9B WRNIP1 ZMYM5 USE1 FKBP7 TLCD2 JHY PDK2 GPT OGDHL ADPGK NBR1 SMAP1 RAD23A CLN8 ALS2 TCAIM CXADR ASCC2 MTSS2 TCEA1 CILK1 ETHE1 CBR1 ARHGEF18 PARK7 MTHFS SETD6 C4A RBP4 DNAJC3 FGFR2 UBC ZZZ3 PFKFB1 SIRT3 SLC39A14 ADAM17 AGTRAP TSNAX PICALM COL18A1 HLA-DRA FAM3C GNE CD74 GAMT TBCEL CPEB3 KIN XRN2 SLMAP ATG4A RNF125 STAB1 RNH1 TAF10 LIPC HAGH CZIB SPCS1 ATF1 KATNA1 SHBG SUMO2 C5 OSBPL5 SLC1A2 RILP TYMP KYAT1 GHR CADM1 VTN APOC3 AKAP17A BMERB1 IRAK2 PXMP2 TOX4 ASGR2 OAZ1 MFF FGA MED13L TLE5 BCLAF1 HNRNPA3 RANBP3 ADAMTS13 NAXD FMR1 GCH1 ALDH1A1 NOSTRIN ULK2 MTG1 CRCP RPS24 SEPHS1 TEX30 USF3 FXR1 BACC1 RBM12 SLC38A3 UBE2B CYP1A2 DPAGT1 ARHGAP45 YIPF1 R3HDM2 SLC37A4 YPEL1 TAF9 APOOL SLC30A10 NSUN5 MIA3 UBE2V2 TMEM11 MAN2C1 EIF4A1 MOCS2 ERO1B ST6GALNAC2 IL1RAP SLC35A1 NDUFB6 SNRPC SUPT20H REX1BD KNG1 LGALS1 COPZ2 EIF4G2 HSD3B7 ATN1 CD47 SAT2 NOP56 SMU1 AHSG RBM47 UBR4 ATP5MC3 MASP1 PAM KCMF1 ARFIP1 BHMT ZPR1 ARGLU1 ENY2 ZXDC GALNT11 MAOA TMEM135 CAMTA2 NONO FBXO31 ALYREF ADPRS PANK1 RNF128 C2CD2L CAMLG PSMD9 CPNE2 CFI TMEM230 RALGPS2 TMEM106C SLC41A2 ECI2 SLC5A6 KLHL12 RABGEF1 TMCO6 MTA1 TFG REEP6 NUDT7 SHARPIN FBP1 LDB2 PLEKHA5 RTN4 CEP63 ITIH1 ST3GAL1 IL11RA PLA2G3 PLD3 PCNP TRIP12 BRD9 TDO2 PHF21A UBE2E1 NDUFA3 NNT VEGFB PRPF39 BRD8 NEIL1 DNAJC12 EXOC1 PSMA2 COPS2 IL13RA1 TRPC4AP WSB1 PPIP5K2 RAB10 SRSF11 JMJD4 WIPI2 CCM2 AFDN SYNE1 ASPG LIPA ESD XPNPEP1 DHRS7 PCM1 EIF3E WHR1 TRMT1L STX8 ARRB2 SLC41A3 NFE2L1 CDC42EP1 PIGR PYGO2 DDX46 CYP4F3 DCAF11 BCOR YAP1 DGCR2 GPCPD1 MAOB HSD17B4 RNF123 IKBIP NIPSNAP2 GCSH IGSF9 ZMPSTE24 RAB4A FBH1 CACNB4 ATE1 COPS6 PIPOX FAM20C PUSL1 DENND10 SUPT6H RCE1 GSTA4 SWI5 PPP4R2 IP6K2 MTRES1 ABCG8 FGG MAPKAP1 PRPF38B TSPYL2 GAL3ST1 SLC47A1 GSTA2 SQOR RPS18 ACSM5 ANAPC13 DAB2 FGD6 SLC2A9 PLEKHH3 BNIP3 PTPN3 BRD10 AGPAT2 UBE2E3 ZNF106 HSF2BP ZNF654 PIK3AP1 GRAMD4 HAL PDLIM5 KDM8 LAPTM4B CYB5A DCTN1 FGFRL1 MRPS24 UQCRH DENND1A CRK UBE2G1 CRIP3 MLF2 TMEM62 CGREF1 AMDHD1 PPARA GSTM1 CCNT1 MBNL3 RALY SH3BGRL NUB1 CFB TXNDC17 NDUFA9 SNX2 CPS1 RAB5C SUCLG1 TRPV2 TMEM41B TARBP2 GAREM1 PITPNM2 PCBP4 ALG13 XBP1 TPM1 EDC3 S100PBP CYTH2 ANGPTL3 COL13A1 PIH1D1 DPP3 GNMT C1orf35 KLC1 LRRC8A GTF2F1 FETUB C4BPA SMAD2 TF PISD PZP DCXR TRIO PBX3 PIGX CTNND1 ENTPD8 CHKA SSR3 PTP4A1 THRAP3 CELF1 ACAD11 CUX1 CREBRF KAT2B SLC35H1 SP3 TXLNA SLC25A15 MEMO1 AGXT ITIH3 SLC45A3 BSDC1 TMEM269 RIPOR1 TMEM14C MLLT10 MRAS BIN1 TC2N DDX6 TM2D3 LAPTM4A SNRNP70 AGXT2 DECR2 ARPC1A SLC9B1 CNPY3 FAM20B NTAN1 SLC38A4 USP54 MIER1 ATP5F1D GK CLOCK ACSL1 USP34 IL6ST ATP11C NAA20 MARCHF7 MACIR FIGNL1 TESK2 AFTPH RNF126 GLUD1 PROS1 PTPRU CLASRP SNX6 USP5 INTS10 MRPL52 IFT20 ACOX2 PEX19 USP7 EPHA10 HOOK2 B3GALNT2 ABHD4 GGPS1 ELL2 TRUB2 SERPINA5 HOOK3 PLXNB1 UGT1A6 A2M ARF3 RPL22 ABHD5 SGK2 ORM1 IDH3G SALL1 HYI HACE1 PTBP1 DCP1A OSBPL1A BHMT2 ANKRD11 DMAP1 IRF2 EMC2 EIF4G3 SEC14L1 CEP57L1 RDH11 HNRNPA1 NUDT22 MTTP ARL6IP4 CRYZ PRELID3B C9 HPN HPGD ASS1 RPL34 CACUL1 STOX1 TTPAL LRRC58 ELP5 STEAP3 SLC36A4 TNFAIP3 OSER1 RSL1D1 PNPLA2 ATAD1 MVB12A ABCA6 STAB2
